Paper: PMC11671618
Gene lists read by software from the paper's tables and supplementary files (Rummagene). Names were converted to human gene symbols, whatever the organism studied; row order is not kept.

Column: OncolRes-33-55921-s004.xlsx-Sheet1-Table_S3_IP_group-specific_130_proteins
Genes (130): AAR2, ACAA1, ACAT2, ACBD3, ANAPC1, ANKRD11, BAZ1A, BOD1L1, BRD9, C1orf35, CEL, CFL2, CHD1, COPS8, CPA1, CPSF2, CS, CTRB2, DAD1, DBNL, DHX8, DVL3, DYNLRB1, EDIL3, EEA1, EIF2D, EMC4, EMC7, EPPK1, ERP27, FABP7, FGF2, FKBP2, GLIPR2, GPD2, GPRC5A, GRPEL1, GYG1, H1-2, HBB, HGS, HMGA2, HNRNPDL, HSPE1, IKBIP, IMP4, IRF3, ITGAV, KALRN, KNOP1, LARP4, LNPEP, LRATD2, LRSAM1, MAP3K20, MAP4K5, MBD1, MBNL1, MED16, MED19, METAP1, METAP2, MEX3D, MRPL2, MRPL20, MRPS23, MSH3, MYL1, NDUFA5, NOP10, NUDCD2, NUP35, NUP88, PALS1, PDLIM5, PDXK, PEX3, PHC2, PIP, PNLIP, POLR2H, POP5, PPP6R1, PTBP3, PTPRE, RAB24, RAB31, RABGAP1L, RANBP1, RBBP6, RBM10, RBM15, RER1, RFTN1, RP9, RPL26, RPS19BP1, RPS6KA3, SCRIB, SEC24B, SF3B6, SIRAL2, SKP1, SLC25A17, SLC25A20, SMAD4, SNRPF, SP110, SPAG9, SRRM1, SSR1, TAF15, THOC1, TMEM97, TOR1B, TPI1, TPM4, TRAPPC2L, TSLIG3A, TSPO, TST, TUBGCP3, TXN, UBE2I, UBE2K, UBQLN1, UFSP2, UQCC3, USP36, VPS18
